Paper: PMC13522799
Source: Rummagene, which extracts columns of genes from supplementary tables. Genes are given as human symbols even where the study used another organism, and not in the table's order.

Column: mmc1.pdf-3-Antibody; mmc2.pdf-19-Antibody
Genes (19): CD38, CD27, IL7R, NCR3, CD19, ENTPD1, ICOS, ITGAE, CCR5, SELPLG, CXCR4, KLRK1, TIGIT, CD4, CD69, CCR7, B3GAT1, CD28, CD8A
